Paper: PMC12668491
Gene lists read by software from the paper's tables and supplementary files (Rummagene). Names were converted to human gene symbols, whatever the organism studied; row order is not kept.

Column: pone.0337546.s002.xlsx-GeneCards-SearchResults-Gene_Symbol
Genes (703): ACHE, ACTB, ACTC1, ACVR1B, ADAM17, ADAMTSL4, ADAR, ADRM1, AFG3L2, AFP, AGFG1, AGO2, AHR, AHRR, AHSG, AIFM1, AIFM2, AIM2, AKAP8L, AKNA, ALOX15, ALYREF, AMBRA1, ANGPT2, ANO10, ANXA1, AP2B1, AP2S1, APC, APOOL, ARC, AREL1, ARHGEF2, ASIC1, ATAD3A, ATF4, ATG5, ATP2A1, ATP5F1C, ATXN2L, AURKA, AURKC, AVEN, AXL, BAG2, BANF1, BAP1, BAX, BBC3, BCL2, BCL2L1, BCLAF1, BDNF, BECN1, BID, BIRC2, BIRC3, BMI1, BNIP3, BNIP3L, BRAF, BRAP, BRD4, BUB1B, C20orf204, C5, C6, C7, C9, CAD, CADM1, CALCA, CALCOCO2, CALM1, CALM2, CALM3, CALML5, CALU, CAPN7, CAPZA1, CARD6, CASP1, CASP10, CASP2, CASP3, CASP4, CASP6, CASP7, CASP8, CASP9, CBL, CCL2, CCNT1, CCT3, CCT5, CCT6A, CCT8, CD274, CD40LG, CD74, CDC37, CDC42, CDC42BPG, CDC7, CDK1, CDK9, CDKN2A, CEP170, CEP44, CERK, CFLAR, CGAS, CHCHD4, CHL1, CHMP1A, CHMP4B, CHRNA4, CHTOP, CHUK, CLEC7A, CLINT1, CLTC, CNBP, COPA, COPB2, COPS2, COXFA4, CPSF2, CPSF3, CPSF6, CPT2, CREB1, CRTAM, CTAG2, CTSB, CTSD, CTSH, CTSL, CTSS, CUL3, CUL4A, CXCL1, CXCL5, CYLD, CYP3A4, DAPK1, DCD, DDIT3, DDX17, DDX3X, DDX5, DERL1, DHODH, DIABLO, DIRAS3, DNAJA1, DNAJA2, DNM1L, DNMT1, DPEP1, DRD2, DSTYK, DYNLL1, EEF1A1, EEF2, EGFR, EGR1, EIF2A, EIF2AK3, EIF4B, EIF4EBP1, ELAVL1, ELP1, EMD, EPAS1, ERH, ESR2, ESYT2, EZH2, FADD, FAF2, FANCG, FAP, FAS, FASLG, FASN, FCGBP, FERMT1, FIP1L1, FKBP1A, FLII, FLNC, FLOT1, FLOT2, FLT3, FMR1, FNDC4, FNDC5, FPR1, FUNDC1, FUS, G3BP2, G6PD, GBA3, GBE1, GCC2, GJA1, GJB1, GLTP, GNLY, GOLGA3, GOSR1, GPX4, GRB2, GRK4, GSDMD, GSDME, GSK3A, GSK3B, GSN, GTF3C3, H1-10, H1-2, H1-5, H2AC12, H2AC25, H2BC12, HELQ, HEMGN, HGF, HIF1A, HMGB1, HMOX1, HNRNPA1, HNRNPA2B1, HNRNPF, HNRNPH1, HNRNPH3, HNRNPL, HNRNPM, HNRNPU, HOOK1, HPRT1, HPSE, HRNR, HSP90AA1, HSP90AB1, HSPA1A, HSPA1B, HSPA4, HSPA5, HSPA8, HSPA9, HSPBAP1, HSPD1, HTRA2, IAH1, ID1, IDH1, IDH2, IDO1, IFNB1, IFNG, IGF2BP1, IGF2BP3, IKBKB, IKBKE, IKBKG, IL18BP, IL1A, IL24, IL32, IL37, IL4, IPMK, IQSEC1, IRAK1, IRF3, ITPK1, IVNS1ABP, JAK1, JUN, KAT2B, KCTD5, KEAP1, KHDRBS1, KIAA1191, KIF11, KL, KLF6, KLHDC10, KRT1, KRT10, KRT14, KRT16, KRT18, KRT19, KRT2, KRT5, KRT6A, KRT7, KRT8, KRT86, KRT9, LACTB, LAMP2, LARP1, LCN2, LEF1, LGALS1, LGALS3, LIMCH1, LITAF, LMNA, LRP1, LRRC59, LRRFIP2, LTBP1, LTBR, LZTS3, MAIP1, MAP1B, MAP1LC3A, MAP3K7, MAPK1, MAPK14, MAPK3, MAPK8, MAPKAPK2, MAPT, MEFV, MERTK, METTL3, MGA, MIB2, MIF, MKRN1, MLF2, MLKL, MMP13, MPP1, MPRIP, MRE11, MRPS12, MTOR, MVP, MYC, MYCBP, MYD88, MYH14, MYH9, MYL12A, MYL6, MYL6B, MYO1B, MYO1C, MYO1D, MYO5A, MYO6, NAT1, NAT2, NEDD4, NFAT5, NFE2L2, NFKB1, NFKBIA, NFS1, NFYA, NGFR, NINJ1, NLRP2, NLRP3, NLRP7, NME8, NMI, NOD2, NOX4, NPM1, NQO1, NR1H4, NR2C2, NR4A1, NRIP1, NSUN2, NUCLEOLIN, NUDT21, NUP214, OBI1, OGT, OPA1, OPTN, OTUD1, OTUD4, OTULIN, PABPC1, PABPN1, PADI4, PAK1, PALMD, PANX1, PARK7, PARP1, PAWR, PCBP1, PCM1, PDCD6IP, PDIA4, PDIA6, PDLIM7, PELI1, PFKL, PGAM4, PGAM5, PGLYRP1, PIK3R3, PIKFYVE, PINK1, PITPNA, PKM, PKP2, PKP3, PLEC, PLEKHA5, PLK1, PNKD, PNN, POF1B, PPM1B, PPP1CB, PPP1R12C, PPP1R3G, PPP6C, PRDX1, PREB, PRIMPOL, PRKAA1, PRKAA2, PRKN, PRMT1, PRPF40A, PRPF8, PRPS1, PRSS1, PSMA3, PSMC4, PTEN, PTGES3, PTPN6, PYCARD, PYGM, RAD23B, RAI14, RALBP1, RANBP2, RARA, RARG, RB1, RBCK1, RBM14, RBM14-RBM4, RBM25, RBMX, RCC2, RCN1, RELA, RFWD3, RHOXF2, RIGI, RIOK1, RIPK1, RIPK2, RIPK3, RNF31, RNGTT, RPL10A, RPL11, RPL12, RPL13, RPL13A, RPL15, RPL17, RPL22, RPL23, RPL23A, RPL26, RPL27, RPL28, RPL29, RPL3, RPL34, RPL35, RPL38, RPL39, RPL4, RPL5, RPL6, RPL7, RPL7A, RPL9, RPLP1, RPLP2, RPS10, RPS12, RPS13, RPS14, RPS16, RPS17, RPS18, RPS19, RPS20, RPS23, RPS24, RPS25, RPS26, RPS27, RPS27L, RPS29, RPS3, RPS4X, RPS6, RPS8, S100A10, S100A4, S100A6, SACK1D, SCYL2, SEC16A, SERBP1, SERTAD1, SF1, SFPQ, SFTPA1, SGK1, SHARPIN, SIRPA, SIRT1, SIRT2, SIRT3, SIRT5, SIRT6, SKP2, SLC16A1, SLC22A17, SLC25A1, SLC25A10, SLC25A13, SLC25A37, SLC25A5, SLC25A6, SLC30A9, SLC39A7, SMN1, SMN2, SNCA, SNRPE, SNRPF, SOAT1, SOX17, SP1, SP6, SPATA2, SPP1, SQSTM1, SRC, SRP14, SRRM2, SRSF1, SRSF10, SRSF3, SRSF4, SRSF6, SRSF7, SRSF9, SSBP1, STAT3, STING1, STK38, STUB1, STXBP1, STXBP3, SVIL, SYNCRIP, SYVN1, TAB1, TAB2, TAB3, TANC2, TANK, TARDBP, TAX1BP1, TBK1, TCOF1, TCP1, TET2, TGFBR1, THBS1, THRAP3, TICAM1, TIMM50, TLE6, TLR3, TLR4, TMEM165, TMEM263, TMEM44, TMOD3, TNF, TNFAIP3, TNFRSF10A, TNFRSF10B, TNFRSF1A, TNFRSF1B, TNFRSF21, TNFRSF25, TNFRSF8, TNFSF10, TNFSF12, TNFSF15, TNIP1, TNIP2, TNIP3, TNNT2, TNRC6B, TP53, TP53I3, TP63, TPM1, TPM2, TPM3, TPM4, TRA2A, TRA2B, TRADD, TRAF2, TRAF3, TRAF5, TRAF6, TRAFD1, TRIM24, TRIM25, TRIM28, TRIM72, TRIP6, TRPC6, TRPM7, TSC2, TUBA1B, TUBA1C, TUBA4A, TUBB4A, TUBB4B, TUBB6, TUFM, TUG1, TWF1, TXN, TXNIP, TYRO3, UBAP2, UBC, UBE2D3, UBE2H, UBE2L3, UBL4A, UBR2, UCHL1, UGDH, UGT1A1, UHRF1, ULK1, USP22, UTP11, UVRAG, VBP1, VCP, VDAC2, VIL1, VIM, WDR77, WRNIP1, XBP1, XCR1, XIAP, XRCC1, XRCC5, XRCC6, XRN2, YBX1, YTHDC1, YWHAE, YWHAG, ZAN, ZBP1, ZC3HAV1, ZFP36, ZFP91, ZKSCAN4, ZNF146, ZNF217, ZNF24, ZNF391, ZNF7, ZSCAN20
